Paper: PMC11880847
Source: Rummagene, which extracts columns of genes from supplementary tables. Genes are given as human symbols even where the study used another organism, and not in the table's order.

Column: JMNI-25-86.nxml-Table_1-TF
Genes (15): ZFHX3, TGIF1, MYC, ZNF528, KLF11, TSC22D1, PURA, VDR, KLF4, NCOA3, KLF2, RELA, ZNF668, SOX13, YBX3
